Paper: PMC7400554
Gene lists read by software from the paper's tables and supplementary files (Rummagene). Names were converted to human gene symbols, whatever the organism studied; row order is not kept.

Column: 41598_2020_Article_69948.nxml--Target
Caption: For gene expression analysis, cellular lysis in RLT Plus buffer (cat. 79**2**)  List of TaqMan gene expression assays used within this studyKRT5MUC5ACMUC5BFOXJ1POLR2A
Genes (5): FOXJ1 KRT5 MUC5AC MUC5B POLR2A
